Gene lists read by software from the paper's tables and supplementary files (Rummagene). Names were converted to human gene symbols, whatever the organism studied; row order is not kept.

Genes (67): ALK, APP, ATRX, AXL, BACH2, BCL2, BCL2L11, BNIP3, BRAF, CASP8, CD40, CDKN2A, CFLAR, CYLD, DIABLO, DNMT1, EGFR, FADD, FAS, FASLG, FLT3, GATA3, HAT1, HDAC9, HSP90AA1, HSPA4, ID1, IDH1, IDH2, IPMK, ITPK1, KLF9, LEF1, MAP3K7, MAPK8, MLKL, MPG, MYC, MYCN, OTULIN, PANX1, PLK1, RIGI, RIPK1, RIPK3, RNF31, SIRT1, SIRT2, SIRT3, SLC39A7, SPATA2, SQSTM1, STAT3, STUB1, TARDBP, TERT, TLR3, TNF, TNFRSF1A, TNFRSF1B, TNFRSF21, TNFSF10, TRAF2, TRIM11, TSC1, USP22, ZBP1
Column: DataSheet_1.docx-3-Gene_name
Caption: downloaded clinical information of the three datasets, and detailed clinical information was provided in **Supplementary Tables 1-3**  Click here for additional data file

Paper: PMC9762424
